Paper: PMC13535829
Source: Rummagene, which extracts columns of genes from supplementary tables. Genes are given as human symbols even where the study used another organism, and not in the table's order.

Column: v1.xml-TABLE_1-Characteristics
Genes (11): AP3B1, CD27, ITK, LYST, MAGT1, RAB27A, SH2D1A, STX11, STXBP2, UNC13D, XIAP

Column: MCO2-7-e70979-s001.docx-0-Gene
Genes (9): ITK, LYST, MAGT1, PRF1, RAB27A, SH2D1A, STXBP2, UNC13D, XIAP

Column: MCO2-7-e70979-s001.docx-1-Gene
Genes (11): AP3B1, CD27, ITK, LYST, PRF1, RAB27A, SH2D1A, STX11, STXBP2, UNC13D, XIAP

Column: MCO2-7-e70979-s001.docx-2-Gene
Genes (6): AP3B1, LYST, RAB27A, STX11, STXBP2, UNC13D
